Source: Rummagene, which extracts columns of genes from supplementary tables. Genes are given as human symbols even where the study used another organism, and not in the table's order.

Genes (10): TLR9, TLR8, TLR4, TLR3, TLR6, TLR2, TLR1, TLR10, TLR5, TLR7
Column: cddis2016140a.nxml--TLRs
Caption: response to tissue injury and further activate TLR4 thereby triggering the innate immune system (**Table 1**)  Exogenous and endogenous ligands and localization of TLRsTLR1TLR2TLR3TLR4TLR5TLR6TLR7TLR8TLR9TLR10TLR11

Paper: PMC4917669
